Paper: PMC7139292
Source: Rummagene, which extracts columns of genes from supplementary tables. Genes are given as human symbols even where the study used another organism, and not in the table's order.

Column: antioxidants-09-00214.nxml--Protein
Caption: two-fold compared with the negative control. In total, 13 proteins were identified by MALDI-TOF-MS (**Table 2**)  Proteins identified by 2D gel electrophoresis and peptide mass fingerprinting (PMF) (MALDI-TOF)EIF5APHBAP1B1GANABHSPA5IQGAP1ACTN4PDCD6IPHSP90AB1HSP90B1HSP90AA1AHSA1AARS
Genes (13): EIF5A, AARS1, GANAB, HSP90B1, PHB1, PDCD6IP, ACTN4, HSPA5, HSP90AB1, HSP90AA1, AHSA1, IQGAP1, AP1B1
